Gene lists read by software from the paper's tables and supplementary files (Rummagene). Names were converted to human gene symbols, whatever the organism studied; row order is not kept.

Genes (240): IDE, EPDR1, PLCB1, PLEKHA1, COX5A, NDUFV1, RHOH, ITPR3, TNFRSF1A, CAPN1, NDUFB10, ATP5MC1, NDUFB2, GATA1, ATP5PO, COX7A2, IDUA, NDUFA7, NCK2, ITPR1, ABI3, ATP5F1D, UQCRB, NDUFA9, JAZF1, COX7B2, COX6A2, FERMT2, COX7B, PPP3R1, UQCRHL, NDUFA2, COX8C, KLF16, RBCK1, WNT3, TSPAN14, PPP3CA, MAF, ATP5MC3, ATP5PB, CYC1, NDUFS8, ATP2A2, SIGLEC11, NDUFC1, SPDYE3, CTSB, ATP5F1C, ATP5PD, IL1B, TNF, CHP1, PSEN2, MT-CYB, ANK3, COX6C, GRIN1, CAPN2, GAPDH, NDUFB3, GRIN2B, BID, LPL, FOXF1, SNX1, NDUFV2, NOS1, PPP3R2, TREML2, COX7A2L, ERN1, UQCRFS1, MT-CO2, PTK2B, MT-CO3, PPP3CB, MAPK1, FAS, COX7C, BIN1, PRDM7, SORT1, COX6A1, MME, CLNK, PLCB3, PPP3CC, TSPOAP1, LRP1, NDUFB9, COX6B2, NDUFA1, GSK3B, ADAMTS1, CASP9, NDUFS7, CACNA1S, CASP7, CHP2, COX8A, HLA-DQA1, CASS4, UNC5CL, NDUFS1, SLC24A4, WDR81, BACE1, CASP8, ABCA7, SNCA, WDR12, MT-CO1, RASGEF1C, NDUFS5, SHARPIN, PLCB4, MYO15A, GRN, NDUFS4, SPPL2A, CACNA1D, ICA1, UQCR11, EPHA1, APBB1, COX6B1, NCSTN, TREM2, NDUFA5, ATP5F1A, BAD, MAPT, DOC2A, CDK5R1, NDUFB8, NDUFB6, ABCA1, ATP5F1E, ADAM17, APH1B, NDUFB7, ADAM10, CASP3, CLU, PLAU, BLNK, MPO, CYCS, USP6NL, SDHB, COX7A1, UQCRQ, NDUFA6, HSD17B10, GRIN2D, TNIP1, EED, NDUFA8, ATP5F1B, CALML3, SPI1, FADD, CTSH, UQCRH, MT-ATP6, NDUFA3, UMAD1, LILRB2, PLCG2, BACE2, CD2AP, CACNA1F, NDUFA10, TMEM106B, MS4A4A, COX4I2, NOS3, APOE, ATP2A1, CACNA1C, ATP2A3, HS3ST5, PSENEN, APAF1, MINDY2, SEC61G, BCKDK, CR1, MAPK3, NDUFS2, ATP5PF, ATF6, SCIMP, PLCB2, UQCRC1, NAE1, COX5B, SDHD, ACE, ITPR2, NDUFB5, UQCRC2, PSEN1, CALM3, EIF2AK3, ANKH, NDUFAB1, SDHC, CALM2, CALML6, COXFA4, SLC2A4RG, COXFA4L2, GRIN2A, CALM1, SDHA, INPP5D, ATP5MC2, GNAQ, CDK5, IL34, CALML5, APH1A, NDUFV3, COX4I1, SORL1, RYR3, APP, GRIN2C, PRKD3, TPCN1, NDUFB1, UQCR10, MT-ATP8, NDUFC2, CACNA1G, NDUFS3, NDUFS6, NDUFB4
Column: media-5.xlsx-table_s4-gene

Paper: PMC11142088
